Gene lists read by software from the paper's tables and supplementary files (Rummagene). Names were converted to human gene symbols, whatever the organism studied; row order is not kept.

Genes (8): IL2, IL3, IL4, IL5, IL6, IL7, IL9, LIF
Column: Table_1.docx-3-IL-18; Table_4.docx-0-IL-18

Paper: PMC10953690
